Source: Rummagene, which extracts columns of genes from supplementary tables. Genes are given as human symbols even where the study used another organism, and not in the table's order.

Genes (217): ACAP3, ACTR1B, ADCY9, ALDOA, AMBRA1, ANGPTL1, ANK3, ANKRD28, ANKS1A, ANO3, APBB2, APLP1, APOD, APOE, ARHGAP21, ARHGEF10, ARID2, ARID4B, ARL6IP1, ARRDC3, ATAD2B, ATG16L1, ATP1B1, ATP2C1, ATP6AP2, B3GAT2, BANP, BCAP29, BCL7C, BIRC6, BRINP3, BSG, BTBD7, CACNB4, CALM2, CALR, CAMKV, CBL, CCK, CDC14B, CDH11, CDH20, CDK19, CELF1, CELF5, CHN2, COMMD3, CPEB2, CSPP1, DAGLB, DCTN1, DDX5, DENND5A, DIP2C, DLGAP2, DLGAP3, DNAJC6, DNMT3A, DOCK8, EEF1A1, EML1, ENPP6, EP300, EPN2, ERGIC1, ETV5, FAM222B, FAM227B, FBXO42, FGFR2, FKBP5, FLRT2, FMN2, FRMD6, FTH1, GAB1, GABARAPL1, GAK, GATAD2B, GNAO1, GNG7, GPR22, GPT2, GRIN1, HIP1, HOMER1, HPCA, HSPA5, HTRA1, IDH3B, ITGB3BP, ITM2B, KANSL1, KANSL1L, KAT2B, KCNAB1, KCNMA1, KCNQ3, KDM2A, KIAA1549, KMT2C, LAMC1, LRRTM3, LRTM1, MAN2A1, MAP4K4, MAP4K5, MARK2, MBTD1, MDN1, MED13, MICAL3, MITF, MPZL1, MS4A6A, MT2A, MYO1D, NAV2, NBEA, NF1, NFAT5, NMNAT2, NPAS2, NQO2, NSG1, NUMB, OSBPL3, OSBPL6, OTUD7A, PAN3, PCSK1N, PCSK7, PDE10A, PDE4B, PDS5A, PFKM, PGAP1, PGRMC1, PHACTR1, PHIP, PIKFYVE, PITPNM2, PLEC, POLQ, PPP1R21, PPP2R2C, PPP3CA, PPP6R3, PPT1, PRICKLE1, PSD3, PSMC3, PSME4, PTGDS, PTPN9, PTPRD, PTPRJ, R3HDM1, RAB3A, RASAL2, RASGRP3, RING1, RNF24, RNPS1, RPS6KA3, RTN1, RTN4RL1, SAMD4A, SCAI, SERPINI1, SIPA1L1, SLC16A4, SLC1A2, SLC1A3, SLC24A2, SLC25A3, SLC25A4, SLC8A3, SPOCK3, SPRED1, SPRED2, SRCIN1, ST8SIA5, STXBP6, SVIP, SYT1, TAF4, TBL1XR1, TG, THY1, TIMP3, TMEFF2, TMEM108, TNS1, TOMM20, TRAF3, TRIM9, TRPS1, TTLL5, UBASH3B, UBN2, UGT8, UNC79, USP32, USP34, VPS37B, WDR26, XYLT1, ZBTB16, ZDHHC14, ZDHHC20, ZFAND3, ZFC3H1, ZNF462, ZNF638, ZNRF1, ZSWIM6
Column: 41586_2025_9335_MOESM10_ESM.xlsx-Supplementary_Table_8-Unnamed_0

Genes (99): ADAMTSL1, ADARB2, AGAP1, ANGPTL1, ANK3, APOE, ASIC2, ASPA, ATP2C1, BRD9, C10orf90, CACNB4, CCDC88A, CHN2, CPEB2, CX3CR1, DDX5, DENND2A, DOCK8, DSCAML1, EPB41L4B, FAM227B, FBXL16, FKBP5, FMNL2, FUT9, GNAI1, GRIK2, HIF3A, HIP1, HOMER1, HSP90AA1, HSPH1, HTRA1, ITGB3BP, JPH1, KANSL1L, KAT2B, KCNAB1, KCNIP1, KCNQ3, KIAA0930, KIF1B, LRRC4C, LRRTM3, LRTM1, MAP4K5, MAST4, MBNL1, MS4A6A, MTA1, MXD4, NAV3, NF1, NFASC, NQO2, OTUD7A, PCSK6, PDE10A, PGAP1, PGCKA1, PHACTR4, PLCE1, PNPLA7, PPP1R21, PRKCA, PSME4, PTGDS, PTK2B, PTPRJ, PXK, QKI, RBM47, RTN4, SALL1, SECISBP2L, SIK3, SLC16A4, SLC1A3, SLC35H1, SPOCK1, SPOCK3, TF, TG, TIMP3, TLE4, TMEM108, TMEM132B, TMEM132D, TNS1, TTYH3, TUSC3, WDR73, WIPF3, ZBTB16, ZDHHC20, ZMYM2, ZNF536, ZSWIM6
Column: 41586_2025_9335_MOESM10_ESM.xlsx-Supplementary_Table_8-Unnamed_9

Paper: PMC12443616
